Source: Rummagene, which extracts columns of genes from supplementary tables. Genes are given as human symbols even where the study used another organism, and not in the table's order.

Genes (15): SUMO3 TRAPPC10 ATP5PF SOD1 RSPH1 FTCD HSF2BP PSMG1 LCA5L PIGP GET1 PDXK CFAP410 MRPL39 YBEY
Column: 41467_2019_9182_MOESM10_ESM.xlsx-mP-ID; 41467_2019_9182_MOESM10_ESM.xlsx-mP-Symbol
Caption: fewer than ten mouse genes in any given cell-type (Supplementary Fig. 7c, Supplementary Data **9**)  Supplementary Data 9

Genes (18): YBEY HSF2BP C21orf58 FTCD TRAPPC10 PDXK PIGP PSMG1 MRPL39 ATP5PF RSPH1 GET1 PKNOX1 FAM3B CCT8 SOD1 CFAP410 LCA5L
Column: 41467_2019_9182_MOESM10_ESM.xlsx-lP1-ID; 41467_2019_9182_MOESM10_ESM.xlsx-lP1-Symbol
Caption: fewer than ten mouse genes in any given cell-type (Supplementary Fig. 7c, Supplementary Data **9**)  Supplementary Data 9

Genes (15): FAM3B FTCD PIGP TRAPPC10 YBEY CFAP410 PDXK ATP5PF PSMG1 MRPL39 LCA5L CCT8 GET1 RSPH1 HSF2BP
Column: 41467_2019_9182_MOESM10_ESM.xlsx-lP2-ID; 41467_2019_9182_MOESM10_ESM.xlsx-lP2-Symbol
Caption: fewer than ten mouse genes in any given cell-type (Supplementary Fig. 7c, Supplementary Data **9**)  Supplementary Data 9

Genes (16): ATP5PF PIGP HSPA13 CFAP410 PDXK TRAPPC10 HSF2BP TRPM2 LCA5L FTCD MRPL39 GET1 RSPH1 PSMG1 YBEY FAM3B
Column: 41467_2019_9182_MOESM10_ESM.xlsx-D-ID; 41467_2019_9182_MOESM10_ESM.xlsx-D-Symbol
Caption: fewer than ten mouse genes in any given cell-type (Supplementary Fig. 7c, Supplementary Data **9**)  Supplementary Data 9

Genes (17): SLC37A1 HSPA13 CFAP410 MRPL39 LCA5L HSF2BP PDXK TRAPPC10 PIGP TRPM2 ATP5PF FAM3B FTCD RSPH1 PSMG1 GET1 YBEY
Column: 41467_2019_9182_MOESM10_ESM.xlsx-MI-ID; 41467_2019_9182_MOESM10_ESM.xlsx-MI-Symbol
Caption: fewer than ten mouse genes in any given cell-type (Supplementary Fig. 7c, Supplementary Data **9**)  Supplementary Data 9

Genes (10): LCA5L PDXK ATP5PF TRAPPC10 PIGP PSMG1 FTCD HSF2BP GET1 RSPH1
Column: 41467_2019_9182_MOESM10_ESM.xlsx-MII-ID; 41467_2019_9182_MOESM10_ESM.xlsx-MII-Symbol
Caption: fewer than ten mouse genes in any given cell-type (Supplementary Fig. 7c, Supplementary Data **9**)  Supplementary Data 9

Genes (11): GET1 ATP5PF HSF2BP LCA5L YBEY RSPH1 PSMG1 PDXK HMGN1 FTCD SPATC1L
Column: 41467_2019_9182_MOESM10_ESM.xlsx-S1-ID; 41467_2019_9182_MOESM10_ESM.xlsx-S1-Symbol; 41467_2019_9182_MOESM10_ESM.xlsx-S2-ID; 41467_2019_9182_MOESM10_ESM.xlsx-S2-Symbol
Caption: fewer than ten mouse genes in any given cell-type (Supplementary Fig. 7c, Supplementary Data **9**)  Supplementary Data 9

Genes (13): FTCD LCA5L RRP1B YBEY PSMG1 HSF2BP ATP5PF SPATC1L PDXK SLC37A1 HMGN1 RSPH1 GET1
Column: 41467_2019_9182_MOESM10_ESM.xlsx-S3-ID; 41467_2019_9182_MOESM10_ESM.xlsx-S3-Symbol
Caption: fewer than ten mouse genes in any given cell-type (Supplementary Fig. 7c, Supplementary Data **9**)  Supplementary Data 9

Genes (14): RRP1B ATP5PF HMGN1 RSPH1 FTCD YBEY SLC37A1 SPATC1L GET1 LCA5L PSMG1 PDXK HSF2BP USP25
Column: 41467_2019_9182_MOESM10_ESM.xlsx-S4-ID; 41467_2019_9182_MOESM10_ESM.xlsx-S4-Symbol
Caption: fewer than ten mouse genes in any given cell-type (Supplementary Fig. 7c, Supplementary Data **9**)  Supplementary Data 9

Genes (16): HSF2BP PDXK SLC37A1 YBEY PSMG1 HMGN1 LCA5L USP25 ATP5PF RRP1B RSPH1 GET1 FTCD USP16 SPATC1L SH3BGR
Column: 41467_2019_9182_MOESM10_ESM.xlsx-S5-ID; 41467_2019_9182_MOESM10_ESM.xlsx-S5-Symbol
Caption: fewer than ten mouse genes in any given cell-type (Supplementary Fig. 7c, Supplementary Data **9**)  Supplementary Data 9

Genes (17): RSPH1 HMGN1 YBEY PDXK SH3BGR POFUT2 ATP5PF SPATC1L PSMG1 BACH1 FTCD RRP1B HSF2BP SLC37A1 GET1 USP25 LCA5L
Column: 41467_2019_9182_MOESM10_ESM.xlsx-S6-ID; 41467_2019_9182_MOESM10_ESM.xlsx-S6-Symbol
Caption: fewer than ten mouse genes in any given cell-type (Supplementary Fig. 7c, Supplementary Data **9**)  Supplementary Data 9

Genes (19): SPATC1L HMGN1 ATP5PF GET1 USP25 POFUT2 PSMG1 SLC37A1 FTCD TMPRSS2 LCA5L RRP1B PDXK BACH1 RSPH1 SH3BGR YBEY HSF2BP LTN1
Column: 41467_2019_9182_MOESM10_ESM.xlsx-S7-ID; 41467_2019_9182_MOESM10_ESM.xlsx-S7-Symbol
Caption: fewer than ten mouse genes in any given cell-type (Supplementary Fig. 7c, Supplementary Data **9**)  Supplementary Data 9

Genes (22): GET1 ATP5PF LTN1 HSF2BP FTCD PKNOX1 PDXK PSMG1 USP25 FAM3B BACH1 RRP1B SH3BGR SOD1 TMPRSS2 SLC37A1 SPATC1L RSPH1 LCA5L HMGN1 YBEY POFUT2
Column: 41467_2019_9182_MOESM10_ESM.xlsx-S8-ID; 41467_2019_9182_MOESM10_ESM.xlsx-S8-Symbol
Caption: fewer than ten mouse genes in any given cell-type (Supplementary Fig. 7c, Supplementary Data **9**)  Supplementary Data 9

Genes (14): HMGN1 RRP1B POFUT2 SH3BGR FTCD BACH1 HSF2BP RSPH1 SPATC1L LCA5L SLC37A1 ATP5PF LTN1 PDXK
Column: 41467_2019_9182_MOESM10_ESM.xlsx-S9-ID; 41467_2019_9182_MOESM10_ESM.xlsx-S9-Symbol
Caption: fewer than ten mouse genes in any given cell-type (Supplementary Fig. 7c, Supplementary Data **9**)  Supplementary Data 9

Genes (13): SOD1 RRP1B HMGN1 BACH1 POFUT2 CFAP410 RSPH1 PDXK SLC37A1 HSF2BP LCA5L SPATC1L FTCD
Column: 41467_2019_9182_MOESM10_ESM.xlsx-S10-ID; 41467_2019_9182_MOESM10_ESM.xlsx-S10-Symbol
Caption: fewer than ten mouse genes in any given cell-type (Supplementary Fig. 7c, Supplementary Data **9**)  Supplementary Data 9

Paper: PMC6424977
